Paper: PMC8772079
Source: Rummagene, which extracts columns of genes from supplementary tables. Genes are given as human symbols even where the study used another organism, and not in the table's order.

Column: 13048_2022_944_MOESM1_ESM.docx-0-Ferroptosis_and_iron-metabolism_related_genes
Caption: Additional file 1. Table S1. A list of FIRGs
Genes (282): ABCC1, ABCG2, ACO1, ACSF2, ACSL1, ACSL3, ACSL4, ACSL5, ACSL6, ACVR1B, AGPAT3, AIFM2, AKR1C1, AKR1C2, AKR1C3, ALB, ALOX12, ALOX12B, ALOX15, ALOX15B, ALOX5, ALOXE3, ANGPTL7, ANO6, ARRDC3, ASNS, ATF3, ATF4, ATG13, ATG16L1, ATG3, ATG4D, ATG5, ATG7, ATM, ATP5MC3, ATP6V1G2, AURKA, BACH1, BAP1, BECN1, BID, BMAL1, BNIP3, BRD4, CA9, CAND1, CAPG, CARS1, CAV1, CBS, CD44, CDKN1A, CDKN2A, CDO1, CEBPG, CHAC1, CHMP5, CHMP6, CISD1, CISD2, CP, CS, CUL1, CXCL2, CYBB, CYBRD1, DDIT3, DDIT4, DNAJB6, DPP4, DRD4, DRD5, DUOX1, DUOX2, DUSP1, EGFR, EGLN2, EIF2AK4, EIF2S1, ELAVL1, EMC2, ENPP2, EPAS1, FADS2, FANCD2, FBXL5, FBXW7, FH, FLT3, FLVCR1, FTH1, FTL, FTMT, G6PD, GABARAPL1, GABARAPL2, GABPB1, GCH1, GCLC, GCLM, GDF15, GLRX3, GLS2, GOT1, GPT2, GPX2, GPX4, GSS, HAMP, HAVCR1, HBA1, HELLS, HEPH, HERPUD1, HFE, HIC1, HIF1A, HILPDA, HMGB1, HMOX1, HMOX2, HNF4A, HPX, HRAS, HSD17B11, HSF1, HSPA5, HSPB1, IDH1, IFNG, IL33, IL6, IREB2, ISCU, JDP2, JUN, KEAP1, KLHL24, KRAS, LAMP2, LCN2, LONP1, LPCAT3, LPIN1, LTF, LURAP1L, MAFG, MAP1LC3A, MAP1LC3B, MAP1LC3C, MAP3K5, MAPK1, MAPK14, MAPK3, MAPK8, MAPK9, MCOLN1, MIOX, MT1G, MT2A, MT3, MTDH, MTOR, MUC1, MYB, MYC, NCF2, NCOA4, NEDD8, NF2, NFE2L2, NFS1, NGB, NNMT, NOS2, NOX1, NOX3, NOX4, NOX5, NQO1, NRAS, OTUB1, OXSR1, PANX1, PCBP1, PCBP2, PCK2, PEBP1, PGD, PHKG2, PIK3CA, PLIN2, PLIN4, PML, PRDX1, PRDX6, PRKAA1, PRKAA2, PRNP, PROM2, PSAT1, PTGS2, RB1, RELA, RGS4, RIPK1, RPL8, RPS27A, RRM2, SAT1, SAT2, SCD, SCP2, SELENOS, SESN2, SETD1B, SIRT1, SKP1, SLC11A2, SLC1A4, SLC1A5, SLC22A17, SLC2A1, SLC2A12, SLC2A14, SLC2A3, SLC2A6, SLC2A8, SLC38A1, SLC39A14, SLC39A8, SLC3A2, SLC40A1, SLC46A1, SLC7A11, SLC7A5, SNX4, SOCS1, SP1, SQSTM1, SRC, SRI, SRXN1, STAT3, STEAP2, STEAP3, STMN1, TCIRG1, TF, TFAP2C, TFR2, TFRC, TGFBR1, TLR4, TMBIM4, TNFAIP3, TP53, TP63, TRIB3, TSC22D3, TUBE1, TXNIP, TXNRD1, UBA52, UBB, UBC, ULK1, ULK2, VDAC2, VDAC3, VEGFA, VLDLR, WIPI1, WIPI2, XBP1, YWHAE, YY1AP1, ZEB1, ZFP36, ZFP69B, ZNF419
